Gene lists read by software from the paper's tables and supplementary files (Rummagene). Names were converted to human gene symbols, whatever the organism studied; row order is not kept.

Genes (5): BAG6, C6orf47, CLIC1, GPANK1, PRB3
Column: JNME2025-3726752.nxml-Table_1-Treatments

Paper: PMC12033067
